Source: Rummagene, which extracts columns of genes from supplementary tables. Genes are given as human symbols even where the study used another organism, and not in the table's order.

Genes (18): ANKRD26, ARL13B, CCP110, CEP131, CEP162, CEP164, CEP290, CEP97, FBF1, GAPDH, IFT81, IFT88, MIB1, PCM1, PCNT, RAB34, RPGRIP1L, TTBK2
Column: elife-79299-supp3.xlsx-Sheet1-Table_3_Primary_antibodies
Caption: TBS plus 0.1% Tween. Membranes were then incubated overnight at 4°C in primary antibodies (**Supplementary file 3**)  Primary antibodies

Paper: PMC9998092
